Source: Rummagene, which extracts columns of genes from supplementary tables. Genes are given as human symbols even where the study used another organism, and not in the table's order.

Genes (6): CCL2, GAPDH, IL1B, IL6, MMP7, MMP9
Column: ECAM2022-7902920.nxml--Target
Caption: according to the instructions. The PCR primers utilized in these experiments are listed in **Table 1**  Primer sequencesIL-1βIL-6TNF-αMCP-1MMP-7MMP-9TGF-βGAPDH

Paper: PMC8754600
